Gene lists read by software from the paper's tables and supplementary files (Rummagene). Names were converted to human gene symbols, whatever the organism studied; row order is not kept.

Genes (5): CD163, CXCL10, DKK3, IL15, TNFSF13B
Column: fimmu-13-1033263.nxml--Soluble_factors
Caption: and verification cohort, or described by three or more independent studies as shown in **Table 2**  Summary of most promising biomarkers of cGvHDCXCL10BAFFIL-15CD163DKK3ST2, CXCL9, MMP3, OPN (as a panel)

Paper: PMC9641232
